Source: Rummagene, which extracts columns of genes from supplementary tables. Genes are given as human symbols even where the study used another organism, and not in the table's order.

Genes (1588): A4GALT, AAAS, AARS1, ABCB1, ABCB8, ABCC4, ABCD2, ABHD13, ABHD17B, ABHD3, ABI1, ABR, ABT1, ABTB3, ACACB, ACAD9, ACAP2, ACOT2, ACOT8, ACOT9, ACP2, ACP5, ACSL4, ACSL6, ACTG2, ACTR2, ACTR3B, ACTR3C, ADA2, ADAM12, ADAM17, ADAM19, ADAM23, ADARB1, ADAT2, ADD3, ADGRE1, ADGRE5, ADK, ADO, ADPGK, ADPRH, ADRB2, ADRM1, ADSL, ADTRP, AFAP1, AFF4, AFG2B, AGO3, AGO4, AGPS, AGT, AGTRAP, AIFM1, AKAP13, AKIP1, AKR1C3, AKR1E2, AKR7A2, ALAS1, ALDH16A1, ALG11, ALG3, ALOX5AP, ALOXE3, ALS2, AMACR, AMMECR1L, AMPD3, ANAPC11, ANK1, ANKHD1, ANKRD10, ANKRD13A, ANKRD17, ANKRD22, ANKRD28, ANKRD44, ANKRD55, ANKS6, ANTKMT, ANTXR1, ANXA1, AOAH, AP5M1, APBA2, APOBR, APOOL, APP, ARAP2, ARFGEF1, ARG2, ARGLU1, ARHGAP15, ARHGAP18, ARHGAP26, ARHGAP5, ARHGEF3, ARHGEF35, ARHGEF9, ARIH1, ARL2BP, ARL4C, ASB2, ASB6, ASPSCR1, ATF2, ATF5, ATF7IP, ATM, ATOSB, ATP10A, ATP10D, ATP11B, ATP13A3, ATP1A4, ATP2A2, ATP2B1, ATP2B4, ATP5MC2, ATP6V0A1, ATP6V0A2, ATP6V0B, ATP6V1E1, ATP6V1G2, ATP9A, ATPAF2, ATRAID, ATXN7, AVEN, AXL, B3GALT6, B4GALT4, B4GAT1, BACE1, BACH1, BACH2, BAD, BAHD1, BARD1, BATF, BBLN, BCAT2, BCL2A1, BDKRB2, BEX2, BICDL2, BIRC2, BMAL2, BMF, BMPR1A, BPIFB1, BRD1, BRD10, BRD9, BRMS1, BRPF3, BTBD7, BTBD9, BTD, BTG1, BTNL8, C10orf88, C11orf71, C12orf42, C12orf60, C15orf61, C16orf54, C17orf75, C19orf25, C19orf47, C1orf122, C1orf162, C1orf226, C3, C3AR1, C9orf72, CA5B, CABLES1, CACNB2, CACNG1, CACNG4, CAMK1D, CAMK4, CAMKV, CANT1, CARD16, CARD8, CARD9, CARNMT1, CASP10, CASP8AP2, CASS4, CAST, CAVIN3, CBR3, CCDC137, CCDC141, CCDC28A, CCDC40, CCDC88A, CCL22, CCL3, CCL4, CCL5, CCND2, CCND3, CCNH, CCNL1, CCR2, CCR7, CCR8, CCSAP, CCSER2, CD177, CD200R1, CD226, CD27, CD300A, CD40LG, CD52, CD6, CD69, CD7, CD70, CD74, CD79A, CD79B, CD80, CD96, CDC14A, CDC42SE1, CDC42SE2, CDC5L, CDCA7, CDIP1, CDK17, CDK5R1, CDK7, CDKN2A, CDKN2B, CDKN2D, CDO1, CEACAM1, CEACAM6, CEMIP2, CEP120, CEP135, CEP55, CEP57, CEP83, CEP85L, CGA, CH25H, CHAC2, CHCHD1, CHD7, CHID1, CHLSN, CHMP2A, CHMP4A, CHMP4B, CHRAC1, CHRNA6, CHST10, CHST2, CHTOP, CHURC1, CITED2, CLDN3, CLEC2B, CLEC7A, CLIC2, CLIC5, CLIP4, CLN5, CLN6, CLTB, CMTM8, CNKSR2, CNOT2, CNOT6L, CNOT8, CNP, CNPY2, CNTRL, COA1, COASY, COCH, COL7A1, COL9A2, COMMD2, COMMD3, COMMD6, COPE, COPZ1, COQ2, COQ8A, CORO1B, CORO6, COTL1, COX5B, COX8A, COXFA4, CPD, CPE, CPNE7, CPSF4, CPT1A, CPTP, CRADD, CRBN, CREB1, CREB3L2, CREBRF, CRIPT, CRLF3, CRTAM, CRYBG1, CRYBG2, CSF1, CSF2RB, CSGALNACT1, CST3, CSTF2T, CTF1, CTLA4, CTNNB1, CTSC, CTSL, CTSW, CTTNBP2NL, CTU1, CUTA, CX3CR1, CXCL13, CXCR4, CYB561D2, CYB5R2, CYLD, CYP2U1, CYSLTR1, CYTH1, CYTH3, CYTIP, DCPS, DCTN3, DDIT4, DDT, DDX20, DDX28, DDX49, DDX54, DEK, DENND2D, DENND3, DENND4C, DERL1, DESI1, DGKA, DHDDS, DHFR2, DHRS7B, DHX9, DIPK2A, DIRAS3, DIS3, DKK3, DLG1, DMPK, DNAAF3, DNAJB6, DNAJC24, DNAL1, DNASE1, DNMT3A, DNPH1, DNTTIP1, DOCK11, DOCK3, DOCK6, DOCK9, DOHH, DOT1L, DPP4, DPYSL2, DRC9, DSE, DTD2, DTHD1, DUSP16, DUSP2, DUSP5, DUSP6, DUSP7, DYNC2H1, DYNLT3, DYRK2, E2F6, EAPP, EBI3, ECD, ECE1, ECEL1, ECH1, EDEM2, EDF1, EEF1A1, EEFSEC, EFHD2, EFNA3, EFR3B, EHBP1, EIF2AK4, EIF2B5, EIF4A1, EIF4EBP3, EIF4G2, EIF6, ELF4, ELK1, ELMO1, ELMO2, ELP3, EMB, EMC1, EMC8, EML4, ENDOG, ENPP1, ENTPD1, EOMES, EP400, EPC1, EPHA2, EPHA4, EPHX2, EPS8L1, ERI1, ERN1, ERVK3-1, ESCO1, ESYT1, ETS1, ETV1, EVA1C, EVC2, EVI2B, EVL, EXOSC4, EXTL2, F2R, F5, FABP5, FADD, FAIM2, FAM110A, FAM111A, FAM117B, FAM135A, FAM171A1, FAM174C, FAM193A, FAM217B, FAM222B, FAM227B, FAM50B, FAM78B, FANK1, FASLG, FASTKD3, FASTKD5, FBH1, FBLN2, FBXL3, FBXL6, FBXO2, FBXO34, FBXO45, FBXW10B, FBXW7, FBXW8, FCER1A, FDXR, FGFBP3, FGFR1, FGFR2, FH, FHL3, FIS1, FITM2, FKBP11, FKBP14, FKBP5, FKRP, FLT1, FLT4, FLVCR2, FN3KRP, FNBP4, FNDC3B, FNIP1, FOSL1, FOXN2, FOXP3, FRY, FSTL3, FTSJ3, FUT4, FUT7, FYB1, FYTTD1, FZD3, GAB3, GADD45A, GADD45GIP1, GALNT12, GALNT2, GAPVD1, GAREM2, GATA3, GATAD2A, GBP2, GBP5, GCC2, GCDH, GCH1, GCNT1, GCNT4, GEMIN7, GFI1, GFM2, GGA2, GGNBP2, GIMAP1, GIMAP4, GIMAP6, GIMAP7, GIMAP8, GINS3, GIT2, GJC3, GK, GLB1, GLB1L, GLB1L3, GLCCI1, GLIPR2, GLRX, GLT8D1, GM2A, GNAO1, GNB2, GNG4, GNG8, GNLY, GNPAT, GORASP1, GPA33, GPAM, GPATCH2L, GPATCH4, GPD1L, GPR135, GPR171, GPR18, GPR65, GPRASP1, GPSM1, GRAMD1B, GRAMD1C, GRB10, GRN, GSDME, GSTK1, GTF2F1, GTPBP8, GYG1, GZF1, GZMA, GZMH, GZMK, GZMM, HACD1, HADHA, HAP1, HAPLN3, HAUS2, HAUS3, HAVCR2, HDAC9, HDHD2, HEATR5B, HEATR6, HECW2, HERPUD2, HES4, HIBCH, HID1, HIF1A, HIPK1, HIVEP2, HIVEP3, HLA-DQA1, HLF, HM13, HMGB1, HMGB2, HNRNPH2, HOPX, HOXC6, HPGD, HPSE, HRAS, HS2ST1, HSD17B11, HSPB1, HTATIP2, HTRA1, HTRA2, HUS1, HVCN1, HYOU1, ICA1, ICAM1, ID2, ID3, IDI1, IFNG, IGBP1, IGFBP3, IGFL2, IKBKG, IKZF1, IKZF2, IKZF4, IL16, IL17RA, IL18RAP, IL1R1, IL1R2, IL1RN, IL2, IL21, IL21R, IL2RA, IL2RB, IL33R, IL7, IL7R, ILK, INAVA, INF2, INO80D, INPP1, INPP4A, INPP4B, INPP5F, INTS5, INTS6, IQCB1, IQCE, IRAG2, IRAK2, IRAK4, IREB2, IRGM, IRS2, IRX3, ISOC1, IST1, ITGA1, ITGA4, ITGA5, ITGAE, ITGAL, ITGB7, ITK, ITM2A, ITM2C, ITPK1, ITPKB, JAKMIP2, JAML, JAZF1, JDP2, JMJD6, JRK, JTB, KAT2B, KCNA3, KCNK2, KCNK5, KCNN4, KCTD1, KDM5A, KIAA0513, KIAA0930, KIAA2013, KIF21A, KIF21B, KIF3B, KLF12, KLF6, KLHDC1, KLHL2, KLHL22, KLHL35, KLRB1, KLRG1, KPNA5, KRT86, KRTAP16-1, L1CAM, LAD1, LAPTM4B, LAPTM5, LARGE2, LAYN, LCOR, LCP1, LEF1, LEKR1, LEPROTL1, LHFPL6, LIG3, LIPA, LIX1L, LMCD1, LMLN, LMO4, LOC102724594, LPAR5, LPAR6, LPCAT2, LPIN2, LRIG2, LRP12, LRRC32, LRRC56, LRRC61, LRRC8A, LRRC8D, LRWD1, LSS, LST1, LTA, LTB, LTB4R, LTK, LXN, LY9, LYN, LYPLA2, LYPLAL1, LYSMD4, M6PR, MAGEH1, MAK16, MAMDC4, MAML2, MAN1A2, MAN2A2, MAP1LC3A, MAP2K1, MAP2K3, MAP3K8, MAPK13, MARVELD1, MAST4, MATK, MAU2, MAX, MBD3, MBIP, MBNL1, MBP, MCF2L2, MCL1, MCM5, MCOLN2, MCRIP1, MCTP1, MCTP2, MCUB, MEA1, MED1, MED12L, MED7, MEF2D, METTL27, MEX3C, MGAT4A, MICOS13, MIER1, MISP, MKS1, MLLT10, MMRN1, MMUT, MNAT1, MNS1, MOB3A, MORN4, MPDU1, MPHOSPH6, MPP3, MPST, MPV17, MRC1, MRM1, MROH8, MRPL11, MRPL23, MRPL33, MRPL4, MRPL41, MRPL43, MRPL44, MRPL52, MRPS24, MRPS26, MS4A6A, MSANTD3, MSL3, MSN, MTMR7, MTX3, MVB12A, MXI1, MYADM, MYG1, MYH11, MYO1E, MYO5C, MYO7A, MZB1, MZT2B, N4BP2, NAA16, NACA, NAPRT, NBL1, NBPF8, NCK1, NCR3, NCS1, NDST2, NDUFA13, NDUFA2, NDUFAF3, NDUFB1, NDUFB11, NDUFB4, NDUFB7, NDUFB8, NDUFS2, NDUFS7, NDUFS8, NEB, NEFL, NEK4, NEK8, NELL2, NFATC2, NFATC2IP, NFATC3, NFE2L3, NFIL3, NFKBIZ, NFRKB, NFX1, NHLRC2, NIBAN1, NINJ1, NIPAL4, NKAPD1, NKG7, NLE1, NLRC3, NLRP3, NLRP6, NLRX1, NMB, NME2, NME3, NMRK1, NOD2, NOL7, NOMO2, NOP10, NPAT, NPDC1, NPIPB4, NR3C1, NR3C2, NR4A2, NRSN2, NSF, NSG1, NT5C, NTNG2, NTRK1, NUDT12, NUDT13, NUDT18, NUDT2, NUDT21, NUGGC, NUP107, NUP188, NUP214, NUP62, NXF1, NXPE3, OAZ1, OAZ3, OGFRL1, OPA1, OSBPL3, OSM, OVOL1, OXNAD1, PABIR1, PABPC1, PABPC1L, PAG1, PAM, PAOX, PAQR3, PARD6G, PARP11, PARP2, PARP3, PARP8, PCBP1, PCM1, PCNX1, PCNX2, PCSK1N, PDCD1, PDCD2L, PDCD7, PDE3B, PDE4A, PDE4B, PDE4D, PDE7A, PDGFA, PDHB, PDPR, PDS5A, PEDS1, PEPD, PER1, PEX1, PFN1, PGGHG, PGS1, PHACTR2, PHC1, PHC3, PHETA2, PHF10, PHF14, PHF20, PHF6, PHLDA2, PHLPP1, PIAS1, PIGF, PIK3AP1, PIK3C2B, PIK3C3, PIK3CB, PIK3CD, PIK3IP1, PIK3R1, PIK3R6, PILRB, PIM1, PIN4, PIP4K2C, PIP4P1, PITPNC1, PITX1, PIWIL4, PKIA, PKM, PKN2, PLA2G4C, PLAG1, PLAT, PLCB1, PLCD3, PLCG1, PLCL2, PLD3, PLEKHA5, PLEKHA7, PLEKHH3, PLEKHO1, PLIN2, PLIN3, PLS3, PLXND1, PM20D2, PMCH, PMPCB, PMS2, PMVK, PNKD, PNP, POC1B, POLD4, POLI, POLR1E, POLR2B, POLR2E, POLR2H, POP7, POU2F2, POU3F1, PPCDC, PPIP5K2, PPP1R13L, PPP1R16B, PPP1R2, PPP1R26, PPP1R3F, PPP2R2B, PPP2R3A, PPP2R5C, PPP3CA, PPP4R3A, PPTC7, PRDM2, PRDX5, PRELID2, PRELID3B, PRKAA1, PRKACB, PRKAR1B, PRKD3, PRKX, PRMT1, PRMT2, PROB1, PRPF18, PRR5L, PRRC2B, PSMB6, PSMC2, PSMC4, PSMD3, PSMD4, PSMD9, PSME4, PSMF1, PSTPIP2, PTDSS2, PTGER2, PTGER4, PTGIR, PTP4A3, PTPA, PTPN13, PTPRC, PTPRM, PTPRT, PUF60, PURA, PXDC1, PYROXD1, QPCT, QSOX1, QTMAN, R3HDM2, RAB33A, RAB38, RAB6A, RABGAP1L, RABGGTB, RAD54L, RADX, RALGAPB, RAPGEF1, RAPGEF3, RASAL1, RASAL2, RASGEF1B, RASGRP2, RASGRP3, RASSF2, RBBP9, RBKS, RBL2, RBM10, RBM22, RBM23, RBM42, RBM6, RBMS1, RCBTB2, RCC1L, REC8, RECK, RELB, RELCH, RESF1, RFLNB, RFNG, RGCC, RGP1, RGS2, RGS9, RHBDF2, RHEBL1, RHOD, RIBC2, RICTOR, RIF1, RIN3, RIPK2, RIPOR2, RNASE6, RNF125, RNF138, RNF157, RNF166, RNF181, RNF187, RNF19A, RNF5, ROMO1, RPL11, RPL12, RPL13A, RPL21, RPL26L1, RPL27A, RPL5, RPL9, RPP25L, RPRD2, RPS12, RPS14, RPS20, RPS27A, RPS27L, RPS3, RPS3A, RPS6, RPS6KA3, RPS6KA6, RTCB, RTKN2, RUNX2, RWDD2A, S100PBP, S1PR1, SAMD4A, SAMSN1, SAP30L, SARAF, SARM1, SART1, SASH3, SATB1, SBK1, SC5D, SCML1, SCML2, SCML4, SCNM1, SCRIB, SDC4, SDCBP, SDF2, SDF4, SDHAF2, SDHAF4, SEC24A, SEC61B, SEL1L3, SELENOH, SELENOI, SELENOW, SELP, SERINC5, SERPINE2, SESN1, SESN3, SETD3, SETDB2, SETMAR, SFI1, SFMBT2, SGK1, SGO1, SGPP1, SGPP2, SH2B3, SH2D1A, SH2D2A, SH3BGRL3, SH3RF2, SH3RF3, SHMT2, SIKE1, SINHCAF, SIPA1L1, SIRAL2, SIRT1, SLAMF1, SLAMF6, SLC12A6, SLC15A4, SLC16A1, SLC25A19, SLC25A4, SLC25A46, SLC26A11, SLC29A2, SLC2A13, SLC2A3, SLC2A9, SLC35B1, SLC35B2, SLC35F2, SLC37A1, SLC39A8, SLC41A2, SLC41A3, SLC5A5, SLC67A1, SLC6A8, SLC75A1, SLC7A5, SLCO4A1, SLFN11, SLX4, SMAD2, SMAD7, SMARCA2, SMIM3, SMPD4, SMURF2, SMYD2, SMYD4, SNAP47, SNRNP200, SNTB1, SNX2, SNX5, SNX9, SOCS2, SOCS4, SOCS7, SORBS3, SORL1, SOS2, SOX4, SOX6, SPAG7, SPAST, SPATA20, SPDL1, SPDYA, SPEN, SPINK2, SPON2, SPP1, SPRY1, SQSTM1, SRA1, SRGAP2, SRGN, SRP54, SRP68, SRR, SSB, SSH1, SSNA1, SSTR3, ST6GAL1, ST6GALNAC1, ST6GALNAC4, ST8SIA1, STAC, STAG1, STAG3, STAM, STARD4, STIMATE, STK10, STK17A, STK26, STRADB, STX16, STX1A, STX2, STXBP4, SUGP2, SUOX, SUPT20H, SUV39H1, SUZ12, SWT1, SYNE1, SYNGR2, SYP, SYT13, TAF5L, TAF7, TAGAP, TAGLN, TARS3, TBC1D19, TBC1D2B, TBC1D4, TBC1D8, TBCD, TBXAS1, TCERG1, TCF7, TCN2, TCP11L1, TDRD3, TEC, TENT2, TERF2, TESPA1, TFAM, TFF1, TGFB1, TGFBI, TGFBR2, TGFBR3, TGIF2, THADA, THAP12, THEMIS, THOC5, THRB, TIA1, TIAM1, TIGIT, TIMM10, TIPARP, TJP1, TLR1, TLR3, TMCC3, TMED1, TMED9, TMEM102, TMEM123, TMEM131L, TMEM134, TMEM156, TMEM167B, TMEM170B, TMEM178B, TMEM179B, TMEM187, TMEM200A, TMEM208, TMEM229B, TMEM238, TMEM243, TMEM250, TMEM273, TMEM38B, TMEM39B, TMEM62, TMEM65, TMEM71, TMOD2, TMPRSS6, TMTC4, TNF, TNFAIP3, TNFAIP8, TNFRSF10D, TNFRSF12A, TNFRSF13B, TNFRSF18, TNFRSF1B, TNFRSF4, TNFRSF8, TNFRSF9, TNFSF14, TNFSF8, TNFSF9, TNKS, TNPO2, TNS2, TOLLIP, TOMM40, TOP6BL, TOPORS, TOX2, TP53BP2, TP53INP1, TPP1, TPT1, TRABD2A, TRAF1, TRAF2, TRAF3, TRAIP, TRAPPC1, TRAT1, TRDMT1, TRERF1, TRIB2, TRIM16, TRIM26, TRO, TRRAP, TSEN54, TSHZ3, TSKU, TSLIG3A, TSPAN2, TSPAN33, TSSC4, TTC21B, TTC7B, TTI2, TTLL5, TTN, TTPAL, TUBA4A, TULP4, TXK, TXNDC17, TXNIP, TXNRD1, TYMP, UBAC2, UBALD1, UBE2M, UBE2Q2, UBL3, UBP1, UCK2, UCP2, ULBP2, UNC45A, UQCRC1, UROS, USP16, USP36, USP53, USP54, USPL1, UTRN, UTS2, UXS1, VASH1, VASP, VAV1, VDR, VILL, VKORC1, VNN2, VPS13A, VPS16, VPS72, WASHC2A, WDR1, WDR26, WDR35, WDR4, WDR46, WDR53, WDR59, WDR7, WDR86, WHRN, WIPF1, WNT10A, WNT10B, WNT3, WNT7A, WWC2, WWC3, WWTR1, XCL1, XCL2, XIRP1, XPO4, XPOT, XPR1, YIF1A, YPEL5, ZBED2, ZBTB10, ZBTB14, ZBTB26, ZBTB32, ZBTB35, ZBTB37, ZBTB48, ZBTB6, ZC2HC1A, ZC3H12C, ZC3HAV1, ZCCHC18, ZDHHC16, ZDHHC17, ZDHHC2, ZDHHC20, ZDHHC23, ZDHHC7, ZEB2, ZFAND4, ZFP1, ZFP28, ZFP3, ZFP30, ZFP36, ZFP36L2, ZFYVE28, ZMAT3, ZMYM6, ZMYND19, ZNF136, ZNF14, ZNF148, ZNF155, ZNF205, ZNF225, ZNF276, ZNF280C, ZNF281, ZNF283, ZNF286A, ZNF331, ZNF382, ZNF41, ZNF410, ZNF416, ZNF430, ZNF432, ZNF44, ZNF440, ZNF449, ZNF461, ZNF470, ZNF512B, ZNF518A, ZNF518B, ZNF548, ZNF550, ZNF567, ZNF57, ZNF577, ZNF585B, ZNF589, ZNF623, ZNF639, ZNF671, ZNF682, ZNF699, ZNF721, ZNF749, ZNF75D, ZNF771, ZNF790, ZNF791, ZNF80, ZNF800, ZNF805, ZNF83, ZNF831, ZNF836, ZNF841, ZNF844, ZNF845, ZNRD2, ZSCAN5A, ZSWIM3, ZUP1, ZW10
Column: 41467_2020_17046_MOESM4_ESM.xlsx-T_1800-Unnamed_7
Caption: from matched NI, I TDLNs, and tumors (see methods). We observed 2985, 868, and **1**  Supplementary Data 1

Paper: PMC7324591 (part 2 of 2)
